Gene lists read by software from the paper's tables and supplementary files (Rummagene). Names were converted to human gene symbols, whatever the organism studied; row order is not kept.

Genes (5): CBLN1, DDX19A, GCKR, PPM1K, TRMT61A
Column: pmed.1002179.s015.docx-0-Locus; pmed.1002179.s019.docx-0-Locus
Caption: two BCAAs in a consistent direction, albeit not at the genome-wide level of significance (**S5 Table**)  Association of the lead genetic variant at each locus with the level of each of the branched-chain amino acids.(DOCX)  Click here for additional data file

Paper: PMC5127513
